Paper: PMC6137174
Gene lists read by software from the paper's tables and supplementary files (Rummagene). Names were converted to human gene symbols, whatever the organism studied; row order is not kept.

Column: 41598_2018_32180_MOESM2_ESM.xlsx-Table_S1-Table_S1_Lists_of_biomarkers_for_LIHC
Caption: prognostic modules associated with liver cancer using 100 biomarkers identified by G2Vec (Supplementary Table **S1**)  Supplementary Tables
Genes (50): ADAM12, ARHGEF3, ATG7, BLK, BTLA, CBX3, CDH1, COMMD9, DNAJC8, EFNA1, EIF4E, ERF, ETF1, FOXO1, GAN, GAPDH, GPC5, GPR18, GTF3C6, H2BC18, HBEGF, ICAM4, INPP4B, KDELR3, LRRK2, LY96, MED18, MED19, MED8, MRPL37, NEO1, PA2G4, PES1, PIP5K1B, POLR3H, PSTPIP1, RSU1, SLC2A1, SSR3, STK39, STXBP3, TAOK3, TMEM106C, TP53BP2, TPI1, UBE2S, UGT1A6, VPS36, ZBTB35, ZNF274

Column: 41598_2018_32180_MOESM2_ESM.xlsx-Table_S1-Unnamed_1
Caption: prognostic modules associated with liver cancer using 100 biomarkers identified by G2Vec (Supplementary Table **S1**)  Supplementary Tables
Genes (50): AIFM2, ATG10, ATG12, CBX2, CDCA7L, CDKL1, CSRNP1, CYTH2, DAD1, DNAH5, DNAJC6, EEF1E1, EIF3I, ENO1, EPHB4, EPHX2, FBXO17, GCNT3, GDI2, GLUD1, HAT1, HDAC1, HRG, ITGB3BP, KL, KNG1, KPNA2, KPNA4, LSM10, MAPK12, MUC13, PER2, PRKAA2, PRKACB, RASGRP1, RPAP2, RPS6KB2, RRM2, RUVBL1, SHH, SMPD3, SOD2, SPP1, STIM1, TACC1, TOMM22, TRIM36, TUBA4B, TXLNA, ZNF593

Column: 41598_2018_32180_MOESM2_ESM.xlsx-Table_S2-Table_S2_List_of_genes_in_subnetworks_made_by_good_and_poor_L-group
Caption: prognostic modules associated with liver cancer using 100 biomarkers identified by G2Vec (Supplementary Table **S1**)  Supplementary Tables
Genes (280): ACTB, ADAM12, AKT1, AKT2, AKT3, AQR, BCAS2, BLK, BTLA, BUD31, CASC3, CBX3, CCAR1, CCNT2, CD2BP2, CD79A, CD79B, CDC40, CDC5L, CDH1, CEBPA, CEBPB, CHERP, CHUK, CLP1, COMMD9, CPSF1, CPSF2, CPSF3, CPSF4, CPSF7, CRNKL1, CSTF1, CSTF2, CSTF2T, CSTF3, CTNNBL1, CWC15, CWC22, CWC25, CWC27, DDX21, DDX23, DDX42, DDX46, DDX5, DHX15, DHX16, DHX38, DHX9, DNAJC8, EBF1, EFNA1, EFTUD2, EGR1, EIF2AK2, EIF4A3, EIF4E, ELAVL1, EP300, ERF, ETF1, FIP1L1, FLT3, FOXA1, FOXA2, FOXO1, FUS, GAB1, GAPDH, GPKOW, GPR18, GRB2, GTF2F1, GTF2F2, GTF3C6, H3-3A, HBEGF, HNF4A, HNRNPA0, HNRNPA1, HNRNPA2B1, HNRNPA3, HNRNPC, HNRNPD, HNRNPF, HNRNPH1, HNRNPH2, HNRNPK, HNRNPL, HNRNPM, HNRNPR, HNRNPU, HNRNPUL1, HRAS, HSPA8, IKBKB, INPP4B, INPP5B, INPP5D, INPP5E, INPPL1, ISY1, ITGB1, JAK2, JUND, KRAS, LRRK2, LSM2, LSM3, LSM4, LSM5, LSM6, LSM7, LY96, MAGOH, MAGOHB, MED18, MED19, MED8, MYC, NCBP1, NCBP2, NFATC4, NFE2L2, NRAS, NUDT21, OCRL, PABPN1, PAPOLA, PCBP1, PCBP2, PCF11, PDGFB, PDGFRB, PES1, PHF5A, PI4K2A, PI4K2B, PI4KA, PI4KB, PIK3C2A, PIK3C2B, PIK3C2G, PIK3C3, PIK3CA, PIK3CB, PIK3CD, PIK3CG, PIK3R1, PIK3R2, PIK3R3, PIK3R5, PIKFYVE, PIP4K2A, PIP4K2B, PIP4K2C, PIP4P1, PIP4P2, PIP5K1A, PIP5K1B, PIP5K1C, PLCB1, PLCB2, PLCB3, PLCB4, PLCD1, PLCD3, PLCD4, PLCE1, PLCG1, PLCG2, PLRG1, POLR1A, POLR1B, POLR1C, POLR1D, POLR1E, POLR1F, POLR1G, POLR1H, POLR2A, POLR2B, POLR2C, POLR2D, POLR2E, POLR2F, POLR2G, POLR2H, POLR2I, POLR2J, POLR2K, POLR2L, POLR3H, PPIE, PPIH, PPIL1, PPWD1, PQBP1, PRCC, PRKCA, PRKCB, PRPF19, PRPF3, PRPF31, PRPF38A, PRPF4, PRPF40A, PRPF6, PRPF8, PTBP1, PTEN, PTK2, PUF60, RBM17, RBM22, RBM5, RBM8A, RBMX, RNPS1, ROCK1, ROCK2, SART1, SF1, SF3A1, SF3A2, SF3A3, SF3B1, SF3B2, SF3B5, SHC1, SLC2A1, SLU7, SMNDC1, SNRNP200, SNRNP27, SNRNP40, SNRNP70, SNRPA1, SNRPB, SNRPC, SNRPD1, SNRPD2, SNRPD3, SNRPE, SNRPF, SNRPG, SNRPN, SNW1, SRRM1, SRRM2, SRRT, STAT3, STAT5A, STXBP3, SYF2, SYMPK, SYNJ1, SYNJ2, TAF1A, TAF1B, TAF1C, TAF1D, TBP, TNF, TP53, TP53BP2, TRA2B, TXNL4A, U2AF1L4, U2AF2, UPF3B, USP39, WBP11, WBP4, WDR33, XAB2, YBX1, ZBTB35, ZNF274

Column: 41598_2018_32180_MOESM2_ESM.xlsx-Table_S2-Unnamed_3
Caption: prognostic modules associated with liver cancer using 100 biomarkers identified by G2Vec (Supplementary Table **S1**)  Supplementary Tables
Genes (198): AAK1, ACTB, ACTG1, ACTR2, ACTR3, ADRB2, AGFG1, AMPH, AP2A1, AP2A2, AP2B1, AP2M1, AP2S1, APC, APOB, ARF6, ARNT, ARPC1A, ARPC1B, ARPC2, ARPC3, ARPC4, ARPC5, ARRB1, ARRB2, ATG10, ATG12, AVPR2, BIN1, BMAL1, BPTF, CARM1, CBL, CD3D, CD3G, CD4, CDC42, CDCA7L, CDKL1, CLOCK, CLTA, CLTB, CLTC, CLTCL1, CNOT1, CREBBP, CTCF, CTNNB1, CTTN, CYTH2, DAB2, DAD1, DNAJC6, DNM2, DVL2, EFNB1, EFNB2, EFNB3, EGFR, EIF3I, EIF4A1, EIF4A2, EIF4B, EIF4E, EIF4G1, ENO1, EP300, EPHB1, EPHB2, EPHB3, EPHB4, EPHB6, EPN1, EPN2, EPS15, EPS15L1, FBXO17, FNBP1, FNBP1L, FOXA1, FOXA2, FZD4, GAPVD1, GCNT3, GDI2, GLUD1, GRB2, HDAC1, HDAC3, HGS, HIP1, HIP1R, HSPA8, IGF2R, ITGB3BP, ITSN1, KIAA0319, KL, LDLR, LDLRAP1, M6PR, MAPK12, MED1, MUC13, NCOA3, NCOR1, NCOR2, NECAP1, NFYB, NOTCH1, NPAS2, NR1D1, OCRL, PABPC1, PACSIN2, PER2, PICALM, PPARA, PPARGC1A, PPP2CA, PPP2CB, PRKAA2, PRKACB, RAB5A, RAC1, RAC2, RAC3, RBPJ, REPS1, REPS2, RHOA, RHOB, RHOBTB1, RHOBTB2, RHOC, RHOD, RHOF, RHOG, RHOH, RHOJ, RHOQ, RHOT1, RHOT2, RHOU, RHOV, RORA, RPAP2, RPS27A, RPS6KB2, RRM2, RUVBL1, RXRA, SCARB2, SGIP1, SH3KBP1, SHH, SIAH1, SIAH2, SIN3A, SIN3B, SLC2A8, SNW1, SNX9, SOD2, SP1, SPP1, SREBF1, STAM, STAM2, STON2, SYNJ1, SYNJ2, SYT1, SYT2, TACC1, TBL1X, TBL1XR1, TCF4, TCF7L2, TF, TFRC, TGOLN2, TLE1, TRIM36, TRIP10, UBA52, UBB, UBC, VAMP2, VAMP3, VAMP4, VAMP7, VAMP8, WASL, WNT5A, WWTR1, ZNF263, ZNF593
